Gene lists read by software from the paper's tables and supplementary files (Rummagene). Names were converted to human gene symbols, whatever the organism studied; row order is not kept.

Genes (11): C12orf57 C2 C3 C4A C5 C6 C7 C9 ID1 PLAC8 SUPT20H
Column: vision-02-00019.nxml--Unnamed_0
Caption: Demographic and clinical characteristics of all participants are shown in Table 1 and **Table 2**  Demographic characteristics of the control participantsIDC1C2C3C4C5C6C7C8C9C10C11C12C13C14C15C16C17

Paper: PMC6835367
